Paper: PMC11960506
Source: Rummagene, which extracts columns of genes from supplementary tables. Genes are given as human symbols even where the study used another organism, and not in the table's order.

Column: mmc6.xlsx-TableS5-EnhancerName
Genes (17): C8orf76, CALD1, COL9A2, DDX25, IMPG1, INPP5F, LRFN2, MSR1, MYO16, PTCHD4, RAD51B, RNF157, SATB2, SFRP1, ST3GAL4, THADA, VPS13B

Column: mmc7.xlsx-TableS6-Enhancer_group
Genes (6): IMPG1, MSR1, PTCHD4, RNF157, ST3GAL4, THADA
